Paper: PMC10235626
Gene lists read by software from the paper's tables and supplementary files (Rummagene). Names were converted to human gene symbols, whatever the organism studied; row order is not kept.

Column: DataSheet_4.csv--gene
Caption: with short gene lists for each population ( Supplemental Data 1 , 2 , **4**)  Same contents as in Table 3, but in long data format for ease of use  Click here for additional data file
Genes (271): ABTB2, ABTB3, ADAM12, ADAM32, ADAM9, ADARB1, ADGRF1, ADGRG1, AK8, AKAP12, ALDH1A2, ANK1, ANKRD33B, ASPM, BANK1, BATF3, BCAR3, BICDL1, BLOC1S6, BPI, BTLA, C5, CA8, CACNB2, CAMP, CARMIL1, CCDC3, CCDC88A, CCL4, CCL5, CCND1, CCR10, CCR5, CCR6, CCR7, CCR9, CD109, CD177, CD1C, CD28, CD300H, CD34, CD4, CD40LG, CD52, CD83, CD86, CD96, CDH4, CLEC3B, CMA1, CNTLN, COBLL1, COL6A5, CPXM2, CRISP2, CSF3R, CSTA, CTLA4, CTPS1, CTSW, CXCL10, CXCL8, DACH1, DAPK2, DERL3, DIAPH3, DISC1, DNAH8, DNTT, DSTN, DYNC1I1, EBF1, ECM1, ECRG4, EFHC2, EIF2AK2, ERC2, F13A1, F2RL3, F8, FADS1, FASLG, FAT1, FCER1A, FGF12, FKBP11, FN1, FNDC3B, FREM1, GATA3, GGH, GOLM1, GPA33, GPHA2, GUCY1A1, GZMA, GZMB, GZMK, H1-5, HACD1, HERC6, HK2, HPGD, HTR1F, ICOS, ID3, IFI44, IFI44L, IFIT2, IGF1, IGF2BP2, IGSF3, IKZF2, IL12RB2, IL17RB, IL18, IL18R1, IL1B, IL1R2, IL2RA, IL2RB, IL31RA, IL3RA, IL5RA, IL7R, ISG15, ITGA1, ITGA2, JCHAIN, KANK1, KCNJ2, KCNK13, KIAA0825, KIAA1549, KIF11, KIT, KLHL14, KLRB1, KLRD1, KLRF1, KLRG1, KLRK1, LAP3, LEF1, LGALS3, LMAN1, LRMDA, LTB, LTBP1, LTF, LYZ, MAF, MAFB, MEFV, MKI67, MMP8, MMP9, MOV10L1, MT2A, MTMR2, MTUS2, MZB1, NBEA, NCAM2, NCR3, NDST3, NECTIN1, NFKBIA, NMB, NPAS2, NRG1, NRG2, NRIP1, NTRK2, OAS1, OAS2, OAS3, OCIAD2, OTOF, PADI3, PARD3B, PAX4, PAX5, PGLYRP1, PI3, PID1, PKIB, PLCB4, PLCE1, PPEF1, PRKG1, PRR5L, PRUNE2, PTGDR, PTHLH, PTPN13, PTPRS, PXT1, RAB3C, RAB7B, RARRES1, RASGRF2, RCAN2, RETN, RGS1, RGS10, RGS17, RHEX, RIGI, RIMS2, RNF220, RORA, RRM2, RSAD2, RTKN2, RTP4, RYR1, S100A12, S100A2, S100A8, S100P, SDC2, SERPINA1, SGK1, SKAP1, SLA2, SLC16A10, SLC8A1, SLC9A9, SLF1, SMPD1, SOX4, SRGN, STAT1, STEAP4, STMN2, STRIP2, STYXL2, SULT2B1, SYNJ2, SYT1, SYTL2, TCN1, TDRP, TEX9, TFPI, TGFA, TGFBR3, TGM2, TK1, TMEM132D, TMEM163, TMTC2, TNFRSF13B, TNFRSF13C, TNFSF8, TOP2A, TOX2, TPX2, TRPM3, TSHZ2, TXNDC5, VPREB3, XAF1, ZNF366, ZNF521, ZNF536, ZNF683, ZNF831, ZNRF3
